Paper: PMC2753551
Source: Rummagene, which extracts columns of genes from supplementary tables. Genes are given as human symbols even where the study used another organism, and not in the table's order.

Column: 1471-2164-10-417-S4.xls-Feuil1-Common
Caption: Additional file 4List of genes induced and repressed at 48 h in shSCR cells. Genes were selected on a p-value of p < 0.01 and with an induction/repression cut-off values of 1.2 and 0.8, respectively. In the table, the expression ratio of irradiated versus non-irradiated cells is indicated  Click here for file
Genes (12): TMOD3, CLK1, ETNK1, CLDN17, BNIP3, OR9G1, HMOX1, MAPK9, CLGN, TOMM34, TPO, LOXL2

Column: 1471-2164-10-417-S6.xls-Feuil1-Common
Caption: Additional file 6List of genes induced and repressed at 4 h in shGATA3 cells. Genes were selected on a p-value of p < 0.01 and with an induction/repression cut-off values of 1.2 and 0.8, respectively. In the table, the expression ratio of irradiated versus non-irradiated cells is indicated  Click here for file
Genes (18): ING1, HEXIM1, NDUFAF2, PPIL1, SOX1, TXNDC5, STK3, UTP25, SLC30A1, CAPNS1, DST, ZNF207, COL4A1, HNRNPL, MRPL13, TRA2A, CNOT7, COL12A1

Column: 1471-2164-10-417-S7.xls-Feuil1-Common
Caption: Additional file 7List of genes induced and repressed at 24 h in shGATA3 cells. Genes were selected on a p-value of p < 0.01 and with an induction/repression cut-off values of 1.2 and 0.8, respectively. In the table, the expression ratio of irradiated versus non-irradiated cells is indicated  Click here for file
Genes (16): PDLIM1, ASRGL1, TBL1XR1, BMERB1, SH3GLB1, AUTS2, TMSB4Y, ENSA, DDX21, PGAM1, SLC8A3, LOXL2, S100P, GID8, RAI1, EPB41L5

Column: 1471-2164-10-417-S3.xls-Feuil1-Common
Caption: Additional file 3List of genes induced and repressed at 24 h in shSCR cells. Genes were selected on a p-value of p < 0.01 and with an induction/repression cut-off values of 1.2 and 0.8, respectively. In the table, the expression ratio of irradiated versus non-irradiated cells is indicated  Click here for file
Genes (8): ZNF148, CSH1, AHNAK, CTNNAL1, UAP1, H3-3B, JAG1, C1S

Column: 1471-2164-10-417-S5.xls-Feuil1-Common
Caption: Additional file 5List of genes induced and repressed at 72 h in shSCR cells. Genes were selected on a p-value of p < 0.01 and with an induction/repression cut-off values of 1.2 and 0.8, respectively. In the table, the expression ratio of irradiated versus non-irradiated cells is indicated  Click here for file
Genes (25): AZGP1, AREG, CA12, ATM, LCMT1, MYOCD, ERLEC1, KLF10, TPD52L2, PHLDB2, ATP4A, PTGS1, EHHADH, LRRTM4, CSTF2, MAG, TTLL1, ELOVL7, ODC1, RCSD1, SLC16A14, FOS, TEK, TSC22D1, OSGEP

Column: 1471-2164-10-417-S2.xls-Feuil1-Common
Caption: 30 at all time points, and most transcripts appeared to be modulated less than **2**  Additional file 2List of genes induced and repressed at 4 h in shSCR cells. Genes were selected on a p-value of p < 0.01 and with an induction/repression cut-off values of 1.2 and 0.8, respectively. In the table, the expression ratio of irradiated versus non-irradiated cells is indicated  Click here for file
Genes (17): ZPBP2, KLF13, SPG7, DEPDC1, NELL2, LRRC8A, ELOB, CHMP4C, KLF6, AP2B1, IL24, FBLN1, ITGA2, KLF3, FYN, RPN2, PPARGC1B

Column: 1471-2164-10-417-S9.xls-Feuil1-Common
Caption: shGATA3 background, a burst of radiation-responding genes was observed, with 266 genes (174 induced, **9**)  Additional file 9List of genes induced and repressed at 72 h in shGATA3 cells. Genes were selected on a p-value of p < 0.01 and with an induction/repression cut-off values of 1.2 and 0.8, respectively. In the table, the expression ratio of irradiated versus non-irradiated cells is indicated  Click here for file
Genes (26): ZNF207, MRPL13, NDUFAF2, TRA2A, SOX1, MACF1, RASD1, EHHADH, PPIL1, HNRNPL, CNOT10, TMEM14A, TXNDC5, VCL, STK3, PLAU, DNAJB1, SLC30A1, RGS14, CPEB2, HK2, FBN1, UTP25, CAPNS1, KRT17, ING1

Column: 1471-2164-10-417-S8.xls-Feuil1-Common
Caption: Additional file 8List of genes induced and repressed at 48 h in shGATA3 cells. Genes were selected on a p-value of p < 0.01 and with an induction/repression cut-off values of 1.5 and 0.65, respectively. In the table, the expression ratio of irradiated versus non-irradiated cells is indicated  Click here for file
Genes (118): EPDR1, CANX, APBA3, NCR3, COG8, ANKRD50, PANK1, PTPRN, GPR162, ZFAND5, OLA1, TENM2, HMGN2, OR2L2, CGGBP1, FBN1, RANBP1, HYOU1, ENKD1, RMDN1, SFPQ, MED30, UPK1B, INHBE, MAF, NUDT4, PPP2R1B, MRPL3, SERAC1, XPOT, GJB6, NTF3, FETUB, KCNMB4, EGR1, OR52E2, PPIL2, DESI2, ELL2, PFDN2, C1orf116, LRRN1, CENPL, IL37, ZNF669, SLC39A3, HSPA9, OTUD7B, DLX3, ZNF146, FAM32A, KRT17, MRPL47, TSLP, PTPN12, HNRNPL, MRPS23, OSBPL1A, RWDD2A, DESI1, ZBTB18, TRAP1, EPHX3, TLE6, BRD7, COPS2, HBEGF, CXCL11, ID1, ERP44, ACVRL1, NELL2, TIMM9, RBPJ, TSC22D1, TMEM234, BOD1L1, BEX3, SF3B6, TRDMT1, COASY, DUSP1, C11orf58, SEZ6L, ACSS2, TNFSF10, SYVN1, CYP2J2, DDIT3, TGFBR1, NPDC1, LRRFIP2, NFATC3, UBLCP1, SLC2A1, E2F5, SERBP1, PDS5A, H4C2, PP2D1, SLC25A22, PYCR2, CMSS1, RSPRY1, ANKRD11, ZFP3, FNTB, PTGES3, HSPA13, LCE3C, RNF144A, GLUL, SMAD4, SCN5A, ABCG1, PRNP, NSMAF, DCAF13
